Source: Rummagene, which extracts columns of genes from supplementary tables. Genes are given as human symbols even where the study used another organism, and not in the table's order.

Genes (7): F5, F7, F3, F8, F9, F2, ATP5PF
Column: pharmaceutics-12-00144.nxml--Formulation
Caption: at 25 °C, and the weight ratios of IMC to excipients are listed in **Table 1**  Different ratios (% w/w ratio) of drug and carriers (i.e., polymers and MSNs) of IMC solid dispersionsF1F2F3F4F5F6F7F8F9

Paper: PMC7076385
